Paper: PMC4770767
Gene lists read by software from the paper's tables and supplementary files (Rummagene). Names were converted to human gene symbols, whatever the organism studied; row order is not kept.

Column: oncotarget-06-39211-s002.docx-0-Gene
Caption: were significantly hypomethylated and hypermethylated, respectively, after the treatment with MK2006 (Figure 1C and **Supplementary Table S1**)
Genes (121): RASA3 MACROD1 IGFBP3 HDAC4 RSPRY1 DTX2 XXYLT1 TRAF5 CYP26C1 DDX56 RELCH GPSM1 SPAG6 TULP3 OSBPL10 MAGEA8 TRAPPC10 TRIM66 EXTL3 GLYR1 COL4A2 MEIOB TRIM5 ST7 DDX54 ZNF541 NAV1 PRKACA EXOSC2 SPATA2 PIP5KL1 EFNA5 RPTOR CAMTA1 MYO5C BHLHA15 UNC5B RAI1 ADORA2B HBA1 ZNF182 PRKG1 ATG4C PLXNB2 DIP2C EXPH5 ZC3H11A CCNA1 PRR14L RBM19 CFAP251 PCDHB7 CDC42BPB POLR1H DDX31 PSME3IP1 RAB5B C1orf159 MBP KLHL10 PPA2 MTDH PBX1 COQ8B UBN1 PIGN PABPN1 KLF13 ATP9B SLC23A2 SPCS3 HOXA6 MYNN TMEFF2 GET4 LSM6 PIEZO1 FRMD4A NPHP4 CUL4A NUP58 COL4A1 NPB IGF1R SH3GL1 VAV2 GALNT9 ITPKC PCDHA7 SLC5A7 PRMT8 CTBP2 BTBD3 CNDP1 ZC3H13 CLBA1 MTMR6 DCHS2 USP29 SLC16A4 NNAT HOXB8 MGRN1 SDC3 OBI1 SCT ZNF75A PCGF3 KIF25 AMPD2 DKK3 MC1R TBC1D16 PAQR9 BLCAP SLC18B1 BIVM NT5C3B PPFIA4 RANBP9 PLXNA1

Column: oncotarget-06-39211-s002.docx-1-C6orf145
Caption: were significantly hypomethylated and hypermethylated, respectively, after the treatment with MK2006 (Figure 1C and **Supplementary Table S1**)
Genes (54): SRSF2 TMEM138 MFSD11 GSPT1 KCTD3 ATXN2L TXNIP CXCR1 ZC3H12A YIPF3 LRP4 ALS2CL POLR1C TCEAL4 GET3 RAB36 PSMD6 LRRFIP1 CYB561A3 NEU1 SMTN ZBED4 FLYWCH1 ZNF827 THRAP3 TTL SLC50A1 PDE11A CYBA GPX6 DLG2 PDE1A B3GAT1 RALGPS2 AUTS2 NLGN4X TSSC4 MTNR1A TBKBP1 FMNL2 RIMS2 HSPA1B USP6 CCNA1 GATA6 RBM44 REC8 SLC7A2 TCF7L2 CDKN2D GCM2 RPL13 AP3S1 GABRB3
